Paper: PMC10848030
Gene lists read by software from the paper's tables and supplementary files (Rummagene). Names were converted to human gene symbols, whatever the organism studied; row order is not kept.

Column: main.nxml-Table_2-Notation
Genes (9): GPANK1, TSEN54, PCLO, CLIC1, PRB3, VRK1, BAG6, MSH5, C6orf47
